Paper: PMC7733022
Gene lists read by software from the paper's tables and supplementary files (Rummagene). Names were converted to human gene symbols, whatever the organism studied; row order is not kept.

Column: mmc3.xlsx-Transcriptomic_CPSF_complex-Transcript_Product_Description
Caption: Each bar in the outermost track represents locations of selected archetypal essential genes. See **Table S2**  Table S2. RNA-Seq Analysis of the EMS-Induced Drug-Resistant Lines of T. gondii, Related to Figure 2 and Transparent MethodsRNA-seq report, T. gondii transcripts (RPKM), transcriptomic histones, transcriptomic CPSF complex, all variants, coding region variants, filtered variants in clones A1 to G1, data used in Circos plot
Genes (10): CLP1, CPSF1, CPSF2, CPSF3, CPSF4, CSTF2, CSTF3, FIP1L1, SYMPK, WDR33
